Paper: PMC5154892
Gene lists read by software from the paper's tables and supplementary files (Rummagene). Names were converted to human gene symbols, whatever the organism studied; row order is not kept.

Column: v1.xml-Table_1-Pathway
Genes (15): CTSL, CTSZ, HVCN1, KCNJ4, KCNQ1, KCTD12, LDLR, MBP, MOBP, NPC1, NPC2, NR4A2, NR4A3, TRPV2, VLDLR

Column: v1.xml-Table_3-Unnamed_0
Genes (9): ABCA1, APOE, CTNND2, CYP7A1, GPNMB, OLR1, PLD4, PLTP, TREM2

Column: v1.xml-Table_4-29
Genes (8): ARF3, CPLX1, CPLX2, GRIN1, MOBP, SNCB, SYT11, VAMP2

Column: v1.xml-Table_4-30
Genes (11): ABCA1, CAT, GRIK3, GRIN1, KCNJ6, RIMS2, SYN2, SYT1, SYT11, SYT5, SYT7
